Gene lists read by software from the paper's tables and supplementary files (Rummagene). Names were converted to human gene symbols, whatever the organism studied; row order is not kept.

Genes (92): CCND1, GADD45G, MCM2, CDKN2C, YWHAH, YWHAB, BUB1, DBF4, ORC4, RBL1, MCM5, SMC1A, BUB3, HDAC1, CCNB2, E2F3, YWHAQ, CDKN2A, CDK2, MCM3, TFDP1, CDK6, MCM6, STAG2, CCNA1, CDC25B, CHEK2, PCNA, PTTG1, CDC20, SFN, MCM7, ABL1, E2F5, GADD45A, STAG1, PKMYT1, E2F4, SMC3, ORC5, MDM2, SMAD2, MAD2L1, RAD21, TP53, CDC27, CCNA2, CDC23, CCNE1, ANAPC10, CDC7, BUB1B, CDC25C, CHEK1, SMAD3, GSK3B, RB1, EP300, CDK1, CCNB1, TFDP2, CDC16, SKP2, ORC3, RBL2, ESPL1, CDC14B, CDC45, E2F2, MAD1L1, CCNE2, PLK1, RBX1, CDKN1A, HDAC2, ORC6, E2F1, ATR, ANAPC1, CDC25A, GADD45B, MCM4, ANAPC5, CUL1, CDC6, CDK4, ORC1, SKP1, CDK7, YWHAZ, TTK, PRKDC
Column: 6206157.f1.docx-2-Gene
Caption: 1. Supplementary tables present the enrichment of GO terms, KEGG pathways of cell cycle genes, differentially expressed genes in the GEO and TCGA datasets, and the associations of cell cycle genes with overall survival and recurrence-free survival of HCC patients. 2. Supplementary Figure 1: the Kaplan-Meier survival analysis results of BUB3 (A), CDK1 (B), and CHEK1 (C) in the TCGA dataset  Click here for additional data file

Genes (63): MCM4, CDC45, GADD45B, CDK7, YWHAZ, MAD2L1, MCM7, DBF4, ANAPC4, CDC14B, GADD45A, SMAD2, SMC1A, PRKDC, BUB3, BUB1B, RBL2, MCM5, CDC23, MCM3, CHEK1, SFN, YWHAG, WEE1, CCNB1, CDC25C, ANAPC7, GADD45G, CDC25A, ANAPC1, MYC, CDK4, ATR, ANAPC5, RBL1, CDC20, PKMYT1, YWHAH, CDKN2C, CCNB2, E2F2, GSK3B, ZBTB17, TTK, CDC25B, CDC7, CDKN2A, PLK1, PTTG1, BUB1, CDKN2B, E2F5, E2F4, CDK1, RAD21, PCNA, MCM2, MCM6, YWHAB, CCNB3, CCNH, E2F1, CDC6
Column: 6206157.f1.docx-3-Gene

Genes (52): PLK1, E2F1, ANAPC1, CDK1, CDC25C, CDC20, SMC1A, RAD21, TTK, CDKN2A, YWHAH, MCM5, BUB1, CDK4, ANAPC5, SFN, PRKDC, MCM3, PCNA, CDC14B, MCM2, GSK3B, YWHAZ, CDC6, GADD45A, RBL1, CCNB1, GADD45B, PKMYT1, MCM4, SMAD2, RBL2, GADD45G, MCM7, CHEK1, CDKN2C, E2F5, YWHAB, CDC23, BUB1B, ATR, DBF4, CDC7, MAD2L1, BUB3, CDC25B, CDC25A, CDC45, MCM6, CDK7, PTTG1, CCNB2
Column: 6206157.f1.docx-4-Gene

Genes (35): GSK3B, PTTG2, SKP2, ABL1, GADD45A, RBL2, CDC25A, MCM7, E2F3, CDC20, TGFB2, BUB3, CDKN1B, CDKN1C, MCM3, ORC6, MCM4, CDK1, HDAC1, WEE1, PLK1, CHEK1, MCM2, RAD21, CCNA2, MCM6, MAD2L1, SMC3, STAG1, TTK, MCM5, CDC25B, CDC14B, CDKN2B, HDAC2
Column: 6206157.f1.docx-5-Gene

Genes (12): PTTG2, MCM5, GADD45A, CDKN1C, GADD45G, SMC3, RAD21, CDC25A, CDC20, CDC25B, MAD1L1, EP300
Column: 6206157.f1.docx-6-Unnamed_0; 6206157.f1.docx-7-Unnamed_0

Paper: PMC7298261
